Paper: PMC11782520
Source: Rummagene, which extracts columns of genes from supplementary tables. Genes are given as human symbols even where the study used another organism, and not in the table's order.

Column: 41467_2025_56506_MOESM1_ESM.pdf-4-Gene
Genes (29): IL7 CXCL16 CCL4 EZH2 CALCR CCL22 IL16 COL1A1 IL10 DKK1 BMP4 CSF1 BGLAP CCL16 PDGFB CCL5 CTSK IGFBP4 ANGPT1 IL4 IL12A CXCL10 FGF22 EMP1 GAPDH CCL24 CXCL1 PDGFC FGF2

Column: 41467_2025_56506_MOESM6_ESM.xlsx-Supplementary_Fig_7-Unnamed_2; 41467_2025_56506_MOESM6_ESM.xlsx-Supplementary_Fig_7-Unnamed_6
Genes (18): CDH1 CDKN2A ENPP1 VCAN TP53 PTEN VHL EMP1 APC DACH1 NF2 BRCA1 EPHB2 WT1 PTCH1 NF1 BRCA2 PARP1
